Paper: PMC9858061 (part 2 of 2)
Source: Rummagene, which extracts columns of genes from supplementary tables. Genes are given as human symbols even where the study used another organism, and not in the table's order.

Column: pone.0279356.s001.xlsx-Arkusz1-Gene_name
Caption: genes harbouring the significant SNPs for severe and resistant phenotypes were summarised in the **S1**  The lists of genes harbouring the significant SNPs for a severe outcome of COVID-19.(XLSX)  Click here for additional data file
Genes (1487): ADGRL4, PYHIN1, SLC6A14, ATP8B3, CDK11B, TARS2, OR2AG1, DLG5, LDB2, PTCHD1, STAMBPL1, CTNNA2, NTN4, NTRK2, TINCR, ATE1, FCHSD2, ELOVL6, TMX4, ZFPM1, TMEM131L, ABLIM3, ARHGEF18, SGCD, ZNF205, SRGAP1, IRAG2, TACC1, LMAN2, SEMA4B, SLC52A2, HOGA1, RGS7, STX6, SYNDIG1, EIF3E, OR2T27, KCTD21, SLC24A4, PLCL2, ARID5B, DOCK2, MTSS1, PCSK6, RAB31, RSPO2, SNTG2, FAM174B, MAGI1, FAM9C, TMEM63C, ARAP1, ERMP1, AMPH, SLFN5, RIGI, SCARB2, KRI1, TMED3, KANSL1, CECR2, PHACTR3, WDR1, EYS, PARL, ANKDD1A, TRAF3IP2, DENND10, TUSC1, HS6ST1, DNAI4, KIR2DL3, EYA4, TMEM178B, FAM78B, CDCA7L, LIG1, LIN7A, LRRC8B, NFIA, EML2, LITAF, RAB20, LPP, KIR2DS4, MEGF6, HSPA12A, USP34, ZNF559, ACYP2, SBK1, C10orf90, CDH6, HS3ST2, B3GALT5, MIX23, CLEC1B, MAP1B, HADHA, GMNC, F2R, SUMF1, MARCHF1, CLC, SGPP2, EPHA3, SLC38A8, NUP58, RUFY4, TEX29, ERBIN, ZNF83, MYB, SEMA4D, BACH2, SLC12A8, SAA2, S1PR4, NLN, RCAN2, GALNT14, LASP1NB, CYP4F2, CRMP1, NDUFV2, IMMT, PMM2, TMEFF2, LDLRAD3, PSD3, GPC1, ZNF500, CCDC146, SFTPD, ZNF717, CELSR1, ASAP2, NPIPB11, ZNF699, OBI1, ART3, SEMA6D, SCN5A, CKAP4, SCEL, ADCY8, SCD5, EPHB1, ACER2, SLIT3, ANXA4, CPEB3, BANP, IDO2, LDLRAD4, MYO3A, MYSM1, THSD7B, NTRK3, DNAH5, CD80, PTPRQ, TRIOBP, OSGEP, DLGAP1, SMN1, SAP130, MGST1, SLC4A10, PNKD, MAD1L1, LSS, COL11A1, ZCCHC4, BRAF, SAFB, ACSF2, LYST, PDZD2, ELF4, SLC39A12, LTBP2, IL1RAPL2, SGCZ, ITGA9, MYOM2, MAJIN, MYO7A, DENND4A, LGALS9B, ZDHHC2, PITPNC1, ASTN2, GREM2, MAMLD1, SEH1L, ANTXR1, NPAS3, AMZ2, PDE8A, TJAP1, UBE2E2, DECR2, PAX5, PRSS23, FBXO10, CAMK1D, CARMIL3, NFYB, DCAF8L2, NRXN1, COL26A1, ESRRG, CASK, NIPAL2, DNAAF10, RGS17, ERFE, SAMD4A, CCDC85A, LYPD6B, BMPR1B, NACC2, SLC27A6, CARHSP1, WASHC2A, NWD1, RPS6KA2, MEGF11, DOK5, LDLRAD2, FOXJ3, SIMC1, F2, ARID1B, MIPEP, PI4K2B, SLC2A13, CLDN10, MAL2, PTPRT, ECT2L, RGS6, LIMD1, AKAP12, ADAMTSL1, PLXNB2, GSE1, PRDM15, LONRF3, MYO16, DGKB, DISP2, SCAMP5, TNFRSF1A, CD9, SPON1, ZNF804B, AMMECR1L, GLDN, SRPX, ADAM29, FAM149A, STAB2, FAM117A, SRSF4, SNAP29, SYNPR, COL19A1, CAMTA1, NCEH1, GYPC, SLC25A48, TANC1, KDM4C, ABCG2, KIR2DL4, MAPT, TMPRSS9, PKD1L2, SNTN, PLIN4, RFTN2, CWC27, TCF7L2, TMF1, REXO1, NOA1, FUT8, TCF12, LMO1, ZC3H12C, DPEP1, RARS2, TCF20, MAGED1, CNBD1, DUXA, ATP10D, CPNE5, SLC11A1, CXCR5, TNFSF14, C20orf96, NCAM2, ERAP1, MGLL, AUTS2, FRMD4B, IPCEF1, REST, GCAT, PRIM1, PPP4R4, ZNF837, MARCHF5, ODAD2, DPT, LHPP, TSPAN9, CDC42BPB, JPH2, VPS9D1, CHST8, ME3, GPR107, PPARGC1B, ESR1, SHLD1, THRB, USP9X, TMC5, SYN3, NEDD4, GNAQ, BASP1, MBNL2, CPED1, RPN1, ZNF324, WBP4, APOL4, ZNF385B, NEDD4L, RALGPS1, RYR2, FOXK2, ZNF212, WWOX, HAUS4, BGN, SLC16A12, PBX1, CXCR6, TFB2M, ARNT2, GOLGA8B, FERMT2, SETD4, SPTSSB, SELENOI, CAMK4, PDE4D, AEBP2, TOGARAM2, TAFA2, VAV1, ARRB1, MEOX2, EPB41L4B, GKAP1, RELN, GCN1, RBBP8NL, GABRG3, DDX10, MEF2A, FOXN3, P2RY8, NELL1, TSHZ2, GUCY2F, SBNO2, COL6A3, EFCAB8, ITPR1, RUNX1T1, ITGA7, CT45A10, ATP6V0D2, ARPC2, CDH13, RNF220, MXRA5, SLC28A1, PIK3CD, CCDC88C, AJAP1, P2RX3, PRR27, CCDC141, NCOR2, FRY, SGMS1, GAS2, RBM26, PRDM4, GRM5, PLIN5, RAB7A, LSAMP, CCR3, ABTB2, SIRAL1, FHIT, RPL37A, TIAM2, MUC4, TEX101, HTRA1, NUP93, SEMA5A, MICU3, CCZ1, NLRP12, ADCY2, SCUBE1, DTNB, CACNA1A, ENTREP2, UBA6, CADM2, NAALADL2, FGF13, RABL2A, CPSF6, ALCAM, HESX1, XPO7, SLC6A1, LMO2, RELL1, SUPT3H, RBM25, MROH7, TAF3, MROH5, SRGAP3, EMILIN2, PARG, FIS1, ARMC2, TBK1, IL6R, MYO1D, PRKCE, ADGRG1, CACNA1E, TSPAN8, GMPR2, ATP6V1C2, RHOBTB3, RPS5, CNTN5, MED23, METTL2B, NOL10, ARAP2, UPK3A, EPHA7, NR1H4, MICALL2, GLDC, SERPINB5, RUNX1, EDIL3, GALR3, JAKMIP1, ABRAXAS1, C6orf132, MMP26, PTPN5, MOSPD2, EXOC4, APOLD1, DNAH12, DRAXIN, GALNT3, VIPR1, TST, CALD1, PRDM6, SUCLA2, IRS2, UPP2, BIRC6, CNPY1, ACSBG2, ARFGEF2, MGMT, ARHGEF7, BMP6, F13A1, PTPN4, CUX1, CADPS2, TTLL6, MOCOS, RIMBP2, GABBR2, DOCK1, GLI2, BCL2L2, DIRAS2, PDP1, TBC1D4, ADAM18, SMCO4, ZNF415, LRP4, GDF15, OSBPL3, MGAM2, WWC1, ATP8A2, GPR135, DCC, FASTKD1, DPP8, HACE1, SNAPC1, PDGFD, LTBP1, TNR, GRIK2, LIN28B, DPF3, CSRNP3, SLC26A4, RGPD4, MED15, PREX2, PRKN, NSUN4, TBC1D5, CIP2A, FARS2, CFAP95, PLAC8, COX10, CRYBB3, TCL1B, PTPRS, PMF1, OSTN, MCF2L, PRICKLE2, RPS6KA5, PLEKHO2, ITGB2, BHMT2, ZNF543, ESRRB, RPS9, WARS2, ANXA2, SULT2A1, INPP5D, ANO1, PM20D1, CHCHD3, PCSK5, MTHFD1L, IL31RA, TASOR, CFAP53, CLCN4, DACT2, TMSB15B, WIPF3, SMCO1, TBX22, EPHA5, HMBS, PEX5L, ANO2, TOMM34, ANKRD54, DTD2, ARHGEF3, ZNG1A, CAPN12, YEATS4, ATP6V1E1, NALF1, PANK1, DOCK8, SMARCC1, DTX4, ABCA12, LRR1, SV2C, BBS9, TM9SF2, CSMD1, L3MBTL4, VIL1, WDR20, EPAS1, PPFIBP2, TACR1, ARSD, LIMA1, SEPTIN9, SPCS2, CBLB, GSG1L, ST6GAL1, SMOC2, CLCN7, TERF2IP, CCDC170, PHF14, GNAO1, TEKT5, PLA2G5, KCNC1, CAP2, CACNG2, ITGB1BP1, ANKRD11, GALNT16, JPH3, XPNPEP3, ST6GALNAC5, SLC60A1, TGFBR2, COL18A1, PDE10A, PIK3C3, GPRC5A, METTL15, HACD3, KDR, KIF19, TIMM23B, YWHAG, SEC14L5, RIT2, SYT1, ZFYVE1, LMNB1, CASQ2, PIK3R1, ADGRF3, ADA2, CLIC5, GAS7, PLD5, HS3ST4, TENM3, SH3D19, ISM1, CACNA2D3, GGA1, SEMA3E, POLR1D, USP12, KALRN, CNTN4, POLQ, CCKBR, NTN1, EML6, ANKS1B, ZNF138, BTBD17, MYLK4, SPNS3, FYCO1, ZNF598, ARHGAP6, XIRP2, NPNT, MATK, IKZF2, FBLN5, ENSA, TF, ROR2, SH3PXD2A, UPP1, TMEM171, POLR2M, ARHGEF10, ARL11, ZDHHC11B, HMGXB4, RABGEF1, EYA2, SSX1, TRPS1, ZBTB46, SGTB, ATF7IP2, SPRY3, EIF5A, PXN, TTC7B, HMOX1, MORN1, TGFBR3, GNG4, BANK1, CRADD, SLC9A9, WRN, GALNT15, ADGRD1, PIK3C2G, SLCO1B1, SPAG16, MIER2, LRRC7, ASXL1, MFGE8, PAWR, LRRC3B, ALKBH1, ABAT, UST, TNFSF18, ABCC3, CDH1, UNC13C, RFTN1, R3HCC1, CRLF2, SLC25A44, MYOCOS, DISC1, PFKP, NMT1, TBC1D8, IGSF11, MXRA7, BTBD16, TXNDC8, RAP1GAP2, HSPBP1, HELQ, CREG1, ANAPC4, F11, NCKAP5, DRC1, NDUFA10, CFDP1, SCARF2, KAZN, FBLIM1, PPFIBP1, DHRSX, TRPM1, NATD1, MYH15, TOX3, NFIC, GPR156, NUP62CL, FER, KIR3DL2, COL5A1, ZMAT4, ZNF429, ABI2, SPCS3, SEMA6B, HPS5, EIF2AK1, PRKAG2, SORCS2, TXNRD1, PBRM1, PHACTR4, KIRREL3, SLC38A1, SORBS1, P3H3, POLR2D, ZNF385D, ZFYVE28, ALK, MICU2, SIPA1L2, CCDC3, YWHAE, HSD17B13, OSBPL11, THBS4, CAMKK1, SPEF2, CEP192, SH3RF3, AKAP7, PTPRG, ATP11A, TNRC6C, IQCM, CNTN6, NEGR1, GLRA2, GRM7, SCML4, ADAM23, ADAMTS9, KCNK9, HAO1, PRR5L, TOMM40, SLC15A1, APPL1, MALRD1, ZNF888, PDE1C, C4BPB, AMPD3, GPC5, TMEM135, SEMA5B, TFRC, CPLX2, CTNS, SIPA1L3, ANXA13, AFAP1, CCDC122, COL4A2, TPO, DGKG, CPSF1, GRIN3A, NCOA6, ATP13A4, NKAIN2, SLC25A13, GRIP1, ZNF805, TMEM132D, MCC, KCND3, UBE2D3, ADSS2, JARID2, KLHL1, OTOF, ZFPM2, CCSER1, DPCD, TTC21B, CYP19A1, HMGCS1, PIBF1, TAF13, LRTM2, EDA, SLC6A17, DEFB131A, TSHZ3, KIN, CREB5, NAV2, YEATS2, LRTM1, HSF2BP, ALPK2, DIAPH2, GMCL1, LMNTD1, RASSF5, PAX7, MYO3B, SLC7A2, RBX1, PGLYRP2, NCMAP, KCNQ5, ANK2, BRD10, DOCK4, INTS3, AKAP13, ZFHX3, PANX1, ADGRL3, SCARB1, CREBBP, STK11, GDAP1, FGF12, PALLD, ZNF665, TTR, AGBL1, DSCAM, DNAH2, GRAMD4, ARHGAP4, MTUS2, TBCD, SLC35A1, SPTLC2, EFCAB7, ABHD17A, KIF14, VWC2L, ADAMTS19, KSR1, CHAF1A, ASMT, ARSL, ZNF275, GPSM1, SULT2B1, UCHL5, TRIM42, AAK1, RHOBTB1, E2F7, RTF2, FEZ1, FCGBP, RIN3, RNF213, OR2Z1, PTPMT1, SCG5, GET4, TMPRSS11D, ATP6V1A, DMD, BTRC, HTATIP2, IL1RN, UBE2Z, COL24A1, BICRAL, THSD4, GRK4, SAFB2, MYO10, BCL9L, SYT16, ZFR2, CELF4, TMPRSS13, CDH12, GPM6A, STAG2, OLAH, SVOP, SLAIN2, FLNB, UNC5C, FGGY, USP8, PACRG, SMYD3, PRKG1, PLXDC2, CHRNA2, TGFA, ENPEP, MSI2, CLDN16, ZBTB7C, PKD1L1, CATSPERD, TSPAN7, HMGB1, MDGA2, SOS2, RASGEF1A, PCBP3, CHODL, NFATC2, RGCC, SLC6A13, SYNJ2, BORCS5, TNFRSF19, NCALD, DLGAP2, ITGAL, ADGRV1, KCNH7, JAKMIP2, LIMCH1, MSR1, ZNF516, CAPZA2, TTC1, UGGT1, CNTNAP4, COL4A1, PWWP2B, DRC8, PGR, INTS14, PRR33, ADCY3, NIT2, CERS3, LRIG2, HIVEP3, SLC7A8, NUP210, PARD3B, PDE2A, IL5RA, IL1RAPL1, KIR3DL1, RAP1GAP, SLBP, ATP2B2, FAM9B, ARID2, TUBD1, ZYG11A, FSTL3, ALX4, DOP1B, DPP10, SULF1, CNTNAP2, SLC7A5, SOX6, ZNF765, TBXAS1, TFAP2D, RAET1L, CHSY3, XCR1, NCAM1, TJP3, NRG3, PGM2, CRYZ, MAGEC3, CADPS, PATJ, BAHCC1, RAB26, CCDC57, NUCKS1, OPRM1, MACROD2, PTPN12, CACNB2, ARHGEF28, SH3BP2, PAPSS2, STAU1, PTPRD, FAM25C, IQSEC3, FLT3, HADHB, MSRA, CMTR1, BCAR3, XPOT, CDKAL1, CYTH3, SCAPER, COL22A1, ABLIM1, NUP205, OGT, LPCAT3, ADAMTS12, CCDC110, CTNNA3, DHX8, ELP2, LAPTM4B, DMRT3, ERC1, IRAK2, WDR62, MT1X, CASZ1, TREX2, B3GALT1, PCDH11X, E2F3, EDARADD, SETBP1, NBEA, KCNQ1, XKR4, PRRG3, AGMO, DAB1, MYRIP, SLC13A2, IMMP2L, FBXO47, EFNA5, FAM76B, SLC25A17, MICALL1, RAPH1, AP4S1, GSAP, ABR, SNX4, KCNJ10, SAYSD1, PPP2R2C, TMEM132C, XXYLT1, CDC123, C12orf75, KLHDC4, TENM2, FANCB, DPP6, NADSYN1, TARS1, VMP1, CRISPLD2, ZNF775, PSMA8, MYO5B, ATP6V0A4, PRTN3, PPP5C, SEMA3A, MPRIP, ANKHD1, ATXN1, BCAT1, MED25, KCNH8, HAUS7, SLC25A14, KCNMA1, LAMP5, ADD3, LSP1, PMS2, LRP1B, CACNA2D1, NSD1, PRR29, CYP4V2, ASAH1, FXYD2, TNNT3, RGS16, APC, B4GALT5, NFASC, FHIP1B, RBFOX3, TG, MMP7, TCP11L1, KLF12, HIP1, DAGLA, LIPK, DACH2, TRMT9B, MRO, ETV7, RUSC2, NKAIN3, MICAL2, RARB, CTBP2, TBL1X, EPHB2, SLC7A7, CTNND2, MAD2L1BP, OR5K1, ZNF398, RAB27A, GSTM2, NMBR, THBS2, OR6A2, ADAMTS17, FUNDC2, REC114, PRKD1, IQCE, TMPRSS11F, SWT1, PARP14, ARL15, COQ2, RABEP1, GASK1A, MOBP, CSTF2, STPG2, PREX1, SENP7, UMODL1, POLR2B, UMPS, PLPPR1, ASB14, PRDM16, PIEZO1, CEP57, SLC24A3, LRRC75A, SMC1B, NINJ2, DZIP3, C7orf57, ROBO2, CADM1, CLRN1, SLC19A1, REN, PEMT, KIAA1217, HMCN1, CCDC148, QRFPR, LRRC4C, VPS37C, PLCB1, RRP7A, PELI1, CNR2, MYOF, NXF2B, TMEM150B, PTK2B, RGS20, CCDC81, ARMH4, CACNA1I, ATP2C2, KCNH5, TRPC7, FSTL5, SSH2, RFX2, DAPK1, DLC1, RALGAPA1, NCS1, XPNPEP1, STK32B, AFAP1L2, ETS2, NAV3, PLGRKT, AK8, C6orf141, C12orf56, CENPS, ZNF737, MAML2, SCTR, ACOXL, ARHGAP26, REPS1, C17orf100, CMIP, DAB2, GRB10, NRXN3, MPPE1, SEPTIN7, IL1R1, PARD3, AXDND1, ARMCX4, KLHL4, PPARGC1A, PRORP, ZDHHC14, BPNT2, DAPL1, MPPED2, VWA2, OSBPL10, NXN, ANK3, FNDC7, EPS8L1, IMPG2, RASGRP3, SLC29A4, PAPPA2, LHFPL2, WLS, MEGF9, ATP9B, PRKCA, SSTR3, PLEKHM1, LPAR5, MKLN1, POLR2F, BAZ1A, AIMP2, RNASEL, HNRNPA1L3, SRGAP2C, NEBL, TAFA1, DPYSL4, SH3TC2, CKAP5, HYDIN, SPTLC3, HS6ST3, ZNF213, CDH23, FAM171A1, NCOR1, FRMD4A, EIF3A, WIPI2, ST8SIA1, ZSWIM3, RCSD1, PIEZO2, NUBPL, VTA1, CA5B, TTC7A, STEAP3, INAVA, SLC5A11, CYP4F3, SOX5, NID2, MINAR2, DCPS, ANGPT4, SAP30L, SLC15A4, CUEDC1, LEKR1, TTLL11, CRACR2A, AOPEP, KCNQ3, RBFOX1, SYT2, THSD7A, IGF2BP1, OR1I1, LIPA, JAKMIP3, IGDCC3, ZNF732, EPB41L1, LRRC38, WDR43, FRMPD4, IQCJ, KCNIP4, STXBP3, TM2D3, EIF3L, HLCS, NTM, ABCB11, SUN3, MAGI2, MUC2, OR3A2, SLC15A5, TENM4, SLC23A2, NAALAD2, CDH8, APBB2, HEATR5A, DCLK1, PGS1, CCDC178, TNRC6A, BACE2, MCPH1, FBRSL1, BCL11A, RER1, VEPH1, KCNAB2, SORL1, RASGEF1B, SAMD5, SORBS2, RASGEF1C, NUB1, CNTLN, LEMD2, ACTB, NFIB, KCNN2, PALM, CACNA2D4, IFT81, ELK4, MGAT5, SERPINA9, OPCML, DNAJC11, GSTM3, OR5V1, PTPRN2, FAT1, COX7B2, AKAP6, SEC11C, SHOX, LMX1B, STX8, MGAM, SEPTIN10, UGGT2, ST6GALNAC3, NAE1, ABL1, NUMBL, YBEY, CLN6, ADARB2, ASIC2, SYT14, LGALS9, CLCN5, TTN, ARHGAP28, RIN2, SORCS1, PEX3, ULK4, PDE4DIP, MTMR2, RBM6, LAMA1, CRYBB2, TBPL2, FBLN1, DIP2C, WDFY4, PRKCH, TTLL3, HCFC2, BICD1, PPP6R2, SLC43A3, SH2D6, PXT1, FAM222B, COL9A1, GNG7, FAM107B, ANOS1, MAML3, AHRR, GPRIN3, ZNF521, ANGPT1, LIPI, KLF16, COMMD1, FRMD6, SLC39A11, PDILT, NALF2, WDR41, BCKDHB, TRHDE

Column: pone.0279356.s001.xlsx-Arkusz1-Gene_ID
Genes (1491): COL19A1, ARHGEF10, NTRK2, HAUS4, TNR, CDH6, AKAP6, FAM171A1, TTN, GAS2, PKD1L2, RBFOX3, SEMA4B, TGFA, MAGI1, KAZN, ARNT2, OTOF, KLHL4, CTNNA3, LRR1, POLR1D, GABBR2, NUP58, KLF12, NDUFC2-KCTD14, SSH2, TMEM171, CNTN6, TGFBR3, VTA1, TOMM40, KCNN2, GREM2, SPRY3, AMMECR1L, UBE2D3, ADCY2, ZNF415, MED23, ACSBG2, YWHAG, DOCK1, RASSF5, GALNT14, KCNJ10, SCAMP5, GRM7, TSHZ2, QRFPR, MAML2, TIMM23B, POLR2F, SERPINB5, CADM1, TTLL3, TBC1D8, ZDHHC2, IGF2BP1, STAMBPL1, DIAPH2, MIPEP, TUSC1, PARD3B, PCBP3, SMARCC1, MYOM2, KANSL1, EYA2, BPNT2, MGAM2, PLEKHO2, GPR156, SLC12A8, NPIPB11, BICRAL, ZNF398, CCDC3, HCFC2, NWD1, MSI2, MAMLD1, FSTL3, TMF1, ZCCHC4, CCDC141, CCDC122, CCKBR, COL11A1, RIN3, TNFSF14, MPPE1, RPL37A, EML2, SLC15A4, F2, PDE2A, RRP7A, SUCLA2, LYPD6B, CNTLN, GYPC, SLC6A17, PXT1, ACOXL, SYT14, ADA2, MGST1, ETS2, FLNB, THSD7A, UBE2E2, GRK4, NFIC, NRG3, HLCS, RPS9, NR1H4, MOCOS, TRHDE, VAV1, FAM9C, TMED3, RPS5, FAM117A, SEMA6D, LEKR1, SEPTIN7, EDA, ADAMTS19, AAK1, DPT, TAF13, RAP1GAP, LYST, ABTB2, ATP6V0D2, GAS7, COMMD1, STX8, TBXAS1, LIPI, NCEH1, HMBS, NCALD, DNAH12, ROBO2, ATE1, MEF2A, MSR1, ZDHHC11B, SEMA5A, CRMP1, PLAC8, GLI2, PRR5L, YBEY, TFB2M, RTF2, CLRN1, TMEM132D, SMC1B, ATP6V1E1, SMN1, MARCHF5, SLC13A2, BANK1, PRKCH, SCD5, SPTSSB, PHF14, SCARB1, HYDIN, CAPN12, REPS1, TXNDC8, MAML3, FARS2, VIL1, HOGA1, LAMA1, BICD1, MDGA2, CRYBB2, LMO1, SORL1, TMC5, NOA1, DSCAM, KIR2DL4, KIN, AMPH, TCL1B, CPED1, ABRAXAS1, SPCS3, NMBR, DNAH2, PRRG3, TNNT3, DECR2, ATXN1, TUBD1, FRMD4A, NEBL, P2RY8, RBX1, HEATR5A, PPARGC1B, CADPS2, ALPK2, MCC, NCOA6, ELOVL6, PRR29, ALK, UCHL5, DIRAS2, ADD3, CACNA1I, DPYSL4, RARS2, GRIN3A, GALNT15, GLDN, LHPP, OLAH, CASK, PREX1, SEMA5B, SRPX, HACD3, SYT1, DPP10, SIPA1L3, SWT1, SRGAP3, MYSM1, DPCD, WASHC2A, BMP6, BRAF, LGALS9B, CDH13, ULK4, NTN4, DAPL1, CDC42BPB, IFT81, LAMP5, MUC4, NACC2, DHX8, LIN7A, TRPM1, NKAIN2, RIGI, FUT8, ASB14, PKD1L1, SPTLC2, XPNPEP3, PRKCA, HSPBP1, FBLN5, SEPTIN9, SLC11A1, IMPG2, RGS7, CRACR2A, PITPNC1, NRXN1, SAP130, EFNA5, ETV7, VMP1, ANKDD1A, ANK2, PDGFD, CLDN10, NLRP12, SIMC1, PLXNB2, HESX1, KCNH7, NTRK3, PIK3R1, HMOX1, STAU1, RCAN2, MEGF6, TERF2IP, C6orf132, SLC25A13, ATP6V0A4, KDR, MKLN1, CEP192, MBNL2, PHACTR4, ATP8A2, IRAK2, MORN1, ATP2C2, CD80, FAM174B, NCOR2, MARCHF1, LDB2, JAKMIP3, MGMT, TFAP2D, ERAP1, KLF16, ARID1B, MMP26, FYCO1, LRTM1, USP12, DACT2, ZFHX3, FBLN1, GSAP, PARG, ECT2L, DMD, LMX1B, RAPH1, ARL15, FUNDC2, TARS1, ABHD17A, GPR107, ZNF559, CENPS, PPP2R2C, RCSD1, CHRNA2, ATP10D, PRDM4, USP8, ASXL1, CALD1, CARMIL3, DGKB, KIR3DL1, CCSER1, TOMM34, LPCAT3, SRSF4, MAGI2, DRAXIN, AK8, XCR1, JARID2, PPP4R4, CIP2A, ASAH1, PTPRT, ARL11, TRIOBP, SEMA4D, ADGRL3, HLA-DQA1, RPS6KA5, PEMT, SFTPD, SBNO2, TM9SF2, FXYD2, IMMT, MIER2, FGF13, NMT1, CHSY3, KRI1, OSBPL3, ZBTB46, CASZ1, SPCS2, CADM2, RAB7A, TFRC, COL9A1, TTLL11, NDUFA10, PANX1, PLIN4, TBX22, PPFIBP1, TENM3, ASIC2, DRC1, GCN1, UGGT1, PRORP, GKAP1, JAKMIP2, GPC1, ANAPC4, CDK11B, FHIT, CWC27, INTS14, TNRC6A, IL6R, DAB1, PTPRG, GSE1, TMPRSS11F, CDCA7L, UGGT2, LITAF, E2F7, GPR135, SLC7A5, BAHCC1, CDH8, LMO2, THBS2, RASGRP3, RNF213, TMEM132C, ITGB2, F2R, LTBP2, CTBP2, COQ2, CCZ1, KIR3DL2, PALLD, PIK3CD, RAP1GAP2, BAZ1A, SLC25A44, SLC39A12, GNG7, TMEM178B, NUMBL, ST6GALNAC5, CLCN7, GSTM3, GRAMD4, COX10, S1PR4, HTATIP2, RBFOX1, TRPC7, MXRA7, ATP8B3, SLC38A1, DAB2, C10orf90, SUN3, GRIK2, TMPRSS11D, SLC24A4, NFIA, SULT2B1, NCMAP, BIRC6, ZC3H12C, PGR, PRDM15, IKZF2, PTPMT1, AJAP1, RUSC2, SH3TC2, LIMD1, YEATS4, ARHGAP26, ZNF212, KCNH8, SH3RF3, LRRC8B, TF, BCAR3, NOL10, PEX3, ART3, WDR20, CLN6, ARAP1, CCDC170, P2RX3, PIEZO2, IRAG2, NUP205, ZFPM1, TMEFF2, PELI1, INPP5D, RAB27A, ZNF83, LMAN2, ARFGEF2, TPO, EPHB2, SH3BP2, IMMP2L, CCDC57, WDFY4, F11, HAUS7, ABLIM3, NCS1, NFIB, ZFR2, MEGF9, NAALAD2, VPS37C, ZNF805, LRRC7, PPP5C, ALX4, TMPRSS9, TNFRSF19, KIF19, ZNF516, WWOX, RABEP1, SEPTIN10, MINAR2, FAM222B, MT1X, ST6GALNAC3, PAPSS2, THBS4, KCNQ1, PTK2B, SMYD3, RIT2, PNKD, DISC1, TRMT9B, PARP14, GALNT3, LEMD2, NXF2B, XPO7, TACC1, VWC2L, NATD1, ADARB2, FER, OR2AG1, ZNF385D, WRN, SCUBE1, MAGED1, LRRC75A, CFAP53, CCDC178, SSTR3, CPSF6, ANKHD1, EIF2AK1, ERBIN, PARL, TCF20, TMSB15B, FCHSD2, DHRSX, CACNA2D3, RPS6KA2, ABCG2, COL4A2, CNPY1, OSTN, AKAP7, SGCZ, CAMKK1, ZNF804B, CA5B, CYP4F2, ANK3, CCDC81, RARB, TEX29, PRDM6, POLR2D, AXDND1, CAMK1D, MYO16, LIPA, CLEC1B, PDP1, GPM6A, PMM2, C7orf57, SORBS2, TMEM150B, FRMPD4, MAGEC3, LIPK, TMEM63C, AOPEP, GALNT16, NTN1, COL5A1, ZNF205, SNTG2, NFASC, SSX1, SULT2A1, SLC28A1, ARHGEF18, FGGY, ZMAT4, MACROD2, HS6ST1, PRKAG2, TCF7L2, SMCO1, NAV3, CDH12, MAP1B, PDE4D, EIF3A, ABLIM1, UBE2Z, UNC13C, GPSM1, MOBP, DOCK2, AIMP2, MAPT, PBX1, PTPRD, TTC7B, IQSEC3, SLC23A2, STX6, LRP4, RASGEF1C, RIMBP2, FRY, DAGLA, KLHL1, CNTN5, NALF2, MTUS2, KCNH5, TTLL6, GDF15, SNAP29, SEC14L5, NBEA, C12orf56, HSD17B13, PLEKHM1, EYA4, RUNX1, MROH7, VIPR1, ITPR1, CECR2, TCP11L1, OSBPL10, NAV2, C20orf96, NALF1, SEH1L, THRB, FERMT2, SGPP2, WDR62, PGM2, ATP9B, HACE1, WIPI2, EPHA3, RGS16, ADAMTS17, FRMD4B, SGTB, EXOC4, MICU2, PDILT, ANXA13, SV2C, PDE4DIP, RABL2A, SLC27A6, MICALL1, ANOS1, OR6A2, ITGAL, GMNC, PTCHD1, TNFSF18, UMPS, PRICKLE2, CREG1, PFKP, BORCS5, ERMP1, FAM149A, DCAF8L2, IL1RAPL1, SH3PXD2A, SERPINA9, PRKN, FEZ1, ESR1, PTPRN2, WDR41, DNAI4, TINCR, SCTR, HMGB1, SLC26A4, CCDC146, FBLIM1, XKR4, SAMD5, TBL1X, SETD4, CTNNA2, DLGAP2, REN, ZNF500, GNAQ, LMNB1, EIF3L, PTPN12, KCNMA1, CRYZ, ZFYVE1, PANK1, TSPAN9, BHMT2, SLC29A4, DDX10, SEC11C, REST, HNRNPA1L3, ARHGEF7, ANKRD54, SCML4, GSG1L, HS3ST4, PRTN3, OR1I1, KCNAB2, PTPRQ, GMCL1, FOXK2, METTL2B, FCGBP, BCAT1, PDE10A, ARSL, RBM6, ARMC2, PRSS23, AHRR, SH3D19, ELF4, PYHIN1, PIBF1, LASP1NB, RIN2, GOLGA8B, RBM26, LRRC38, SLC35A1, OR2T27, CUX1, ACYP2, PATJ, RER1, EPB41L1, GGA1, CPEB3, PLCB1, ANTXR1, CELSR1, ENSA, LIMCH1, CDH1, NCAM1, GABRG3, CLC, KIRREL3, CCDC88C, TNRC6C, WWC1, SORCS1, VPS9D1, DGKG, CCDC85A, IDO2, LDLRAD2, SGCD, GPRC5A, SCG5, DNAJC11, PRR27, ZNF775, CAMTA1, UST, NUB1, HSF2BP, KIAA1217, LPP, HIP1, UMODL1, ABAT, ANO1, CHST8, CPLX2, SLC7A8, WARS2, KCNK9, OR3A2, GASK1A, WDR1, RFTN1, TGFBR2, CACNG2, PALM, PSMA8, NFATC2, AFAP1, REC114, SPON1, CAMK4, SH2D6, NRXN3, CATSPERD, SORCS2, ME3, FRMD6, CACNB2, MAD1L1, ATP6V1C2, DOP1B, ARRB1, KIF14, BTBD17, ELK4, NUP93, ADAM23, PCSK6, SPTLC3, TEX101, FAT1, RHOBTB1, SLC6A13, CSTF2, OSBPL11, IQCE, ADGRF3, ANXA4, PAX5, CRISPLD2, MYOCOS, FOXN3, NUCKS1, ASMT, USP9X, ITGA7, TREX2, CEP57, CKAP4, DPP8, ENTREP2, CDH23, ADAM29, OPRM1, E2F3, DNAH5, NIPAL2, ABCB11, AUTS2, PAWR, TSPAN7, SLC16A12, ZBTB7C, SLC5A11, RALGAPA1, AMZ2, CSRNP3, GLRA2, XPOT, LTBP1, NUP62CL, HADHB, ST8SIA1, ARHGAP4, PLA2G5, NTM, TSPAN8, APPL1, L3MBTL4, CYP4V2, ZNF888, CFDP1, PIEZO1, TOGARAM2, LMNTD1, MICALL2, VWA2, RNASEL, EML6, ASAP2, PEX5L, HMCN1, MTHFD1L, ATP2B2, SORBS1, MICAL2, TTC7A, GCAT, ANKS1B, HTRA1, BCKDHB, CUEDC1, DOCK4, MSRA, CCDC110, ESRRB, PRKD1, CERS3, RYR2, REXO1, TXNRD1, BANP, ZNF737, TEKT5, RABGEF1, YWHAE, CACNA1E, PRDM16, KDM4C, OR5K1, SYNPR, KALRN, MAL2, HADHA, RHOBTB3, MYO7A, HS6ST3, OR2Z1, SENP7, SCARB2, VEPH1, TPTEP2-CSNK1E, TENM4, AFAP1L2, KCND3, DLG5, TJP3, UPP1, SYT16, ADCY8, DTNB, CNBD1, ZNF765, SLC43A3, MIX23, SETBP1, ALCAM, NADSYN1, TMEM131L, NCOR1, WBP4, ADAMTSL1, MROH5, MED15, BTRC, NCKAP5, ARID2, FLT3, PSD3, SLC6A14, BASP1, DPF3, CREB5, CADPS, SYNJ2, STK11, XIRP2, WLS, ZNF665, PPFIBP2, ADCY3, ZNF275, CLIC5, PPARGC1A, DOK5, OR5V1, FAM78B, UPP2, MUC2, TRPS1, HPS5, TMPRSS13, LIG1, SAFB, CTNS, ARHGAP28, ZNG1A, EFCAB7, CFAP95, ATP11A, GET4, SAYSD1, GSTM2, APBB2, IRS2, CRLF2, SYT2, SLC24A3, AEBP2, BTBD16, SOX5, KIR2DS4, LGALS9, SRGAP1, CASQ2, OGT, CHAF1A, MCPH1, PBRM1, RELN, NPNT, CTNND2, BRD10, ERC1, SELENOI, TRAF3IP2, EIF3E, SNAPC1, MTSS1, MATK, SLC25A48, LIMA1, SLC2A13, CARHSP1, SLC38A8, C6orf141, CELF4, ZNF732, MXRA5, SPNS3, NSUN4, FIS1, ADAMTS12, TG, SLC7A7, ZDHHC14, ACER2, RGCC, IL1RAPL2, ABL1, GALR3, STAG2, DCLK1, EYS, SAA2, SCAPER, B3GALT5, MED25, COL22A1, CDKAL1, SMOC2, MYOF, PM20D1, STAB2, GNAO1, PTPRS, JPH2, MEGF11, ITGB1BP1, SEMA6B, MYLK4, SNX4, XXYLT1, SAFB2, CYTH3, IL31RA, CLDN16, ARAP2, NSD1, PGLYRP2, SLC25A17, ZNF699, BCL2L2, SAMD4A, COL26A1, SLBP, APOLD1, FBRSL1, SCARF2, TSHZ3, MYO1D, P3H3, CPNE5, EDARADD, MMP7, HMGCS1, ADGRV1, HS3ST2, CCDC148, WIPF3, BCL11A, IL1R1, RAB20, F13A1, LRP1B, MOSPD2, RGS17, TBC1D5, MPRIP, PMS2, ARSD, SLC15A5, GNG4, SHOX, LHFPL2, CBLB, ASTN2, HELQ, PRKG1, IQCJ, EFCAB8, MTMR2, ANXA2, EPS8L1, SLC39A11, PIK3C3, NID2, MFGE8, PTPN5, FAM76B, ZNF543, ATP6V1A, MYO10, ABCC3, LONRF3, NEGR1, RFX2, SIRAL1, BMPR1B, DNAAF10, IQCM, TANC1, CACNA2D1, B3GALT1, RAET1L, SIPA1L2, MGAT5, SMCO4, IGDCC3, ATF7IP2, HSPA12A, MYO3A, ZFPM2, DENND4A, RBM25, FASTKD1, BACE2, B4GALT5, RSPO2, DEFB131A, BBS9, JAKMIP1, PTPN4, TAFA1, ENPEP, APC, R3HCC1, UNC5C, WDR43, USP34, ARHGEF3, OBI1, MRO, HMGXB4, CNTN4, DLGAP1, KSR1, STPG2, ARMH4, PRR33, CHODL, KLHDC4, NLN, DZIP3, ZNF385B, KIR2DL3, CRADD, FBXO10, RELL1, DISP2, TBK1, COL6A3, SULF1, PI4K2B, COX7B2, NUBPL, NINJ2, LRTM2, CREBBP, ACTB, SGMS1, SLC52A2, CLCN4, TAFA2, UBA6, RNF220, LRIG2, POLR2M, DENND10, OPCML, ABCA12, CYP19A1, MYO5B, ARPC2, SPAG16, ANGPT1, SCEL, RGS6, SLC4A10, FNDC7, RAB31, LSS, STEAP3, SLFN5, GRM5, BCL9L, CXCR6, INAVA, CAP2, CSMD1, TOX3, FGF12, EPHB1, SCN5A, TJAP1, PCSK5, SVOP, FBXO47, LRRC4C, ZYG11A, DRC8, GDAP1, NDUFV2, ST6GAL1, CAPZA2, SYNDIG1, SHLD1, ISM1, SEMA3A, CRYBB3, MGAM, CNTNAP2, MYRIP, RPN1, BACH2, CXCR5, ATP13A4, GMPR2, ZNF429, ZNF717, ELP2, FANCB, ANO2, INTS3, IGSF11, UPK3A, PRIM1, RFTN2, PREX2, ZFYVE28, NFYB, CKAP5, RBBP8NL, DTX4, DPEP1, TBC1D4, RGPD4, AGBL1, ARMCX4, AMPD3, DTD2, SRGAP2C, LDLRAD4, NAALADL2, GRB10, PLXDC2, NEDD4, NKAIN3, HAO1, CHCHD3, DCPS, ROR2, C4BPB, SUPT3H, KCNIP4, COL24A1, FAM25C, KCNQ3, KCTD21, ALKBH1, HIVEP3, RUNX1T1, PDZD2, ACSF2, TTR, MYB, MGLL, AGMO, PAPPA2, CACNA2D4, CT45A10, RAB26, ZNF324, RASGEF1B, MAD2L1BP, CNR2, PGS1, ABI2, SYN3, C17orf100, ADSS2, NXN, EDIL3, GLDC, RGS20, NCAM2, ZNF138, SOX6, PRKCE, TTC21B, CNTNAP4, PLGRKT, IPCEF1, NPAS3, PMF1, MCF2L, DIP2C, SLIT3, PLPPR1, ZNF213, SLC19A1, ZSWIM3, TIAM2, DUXA, NELL1, PAX7, TRIM42, GPRIN3, ZNF598, TACR1, EPHA5, TNFRSF1A, PDE1C, JPH3, NAE1, MYH15, CACNA1A, SLC7A2, GUCY2F, SLCO1B1, FHIP1B, PLIN5, MEOX2, LSAMP, SLC25A14, ABR, IQCJ-SCHIP1, DAPK1, MALRD1, ADAM18, SPEF2, SLC15A1, MYO3B, TMX4, PLD5, EMILIN2, APOL4, LIN28B, DPP6, SNTN, TAF3, ADGRD1, LDLRAD3, EPHA7, ADAMTS9, IL1RN, TARS2, GRIP1, FAM107B, FAM9B, CMTR1, ERFE, GPC5, POLQ, COL4A1, RASGEF1A, IL5RA, STXBP3, SLAIN2, ZNF837, RALGPS1, PCDH11X, AKAP12, ARID5B, TBCD, FOXJ3, ARHGAP6, PLCL2, SLC60A1, TCF12, SOS2, COL18A1, FSTL5, MPPED2, SUMF1, CCR3, DCC, METTL15, OSGEP, EPAS1, BGN, PACRG, CDC123, POLR2B, ANGPT4, SEMA3E, THSD7B, ADGRL4, AKAP13, CMIP, C12orf75, PPP6R2, RUFY4, DACH2, PDE8A, KCNQ5, ZNF521, PARD3, TTC1, DLC1, XPNPEP1, TST, STK32B, SLC6A1, CLCN5, TASOR, NEDD4L, LPAR5, PHACTR3, DMRT3, ODAD2, EPB41L4B, MICU3, ARHGEF28, ANKRD11, AP4S1, DOCK8, CD9, SBK1, MAJIN, NUP210, SLC9A9, LRRC3B, PIK3C2G, KCNC1, TMEM135, NIT2, PXN, PWWP2B, LAPTM4B, TM2D3, TBPL2, CPSF1, ITGA9, YEATS2, CYP4F3, EIF5A, TENM2, ESRRG, LSP1, THSD4, ADGRG1, SAP30L
